Paper: PMC12297310
Source: Rummagene, which extracts columns of genes from supplementary tables. Genes are given as human symbols even where the study used another organism, and not in the table's order.

Column: 41598_2025_Article_13461.nxml-Table_2-Factor
Genes (10): F3, F12, F8, F7, ATP5PF, F2, F9, F10, F5, F11

Column: 41598_2025_13461_MOESM1_ESM.pdf-29-F7
Genes (6): F10, F9, F8, F11, F12, F7
